Paper: PMC5528700
Source: Rummagene, which extracts columns of genes from supplementary tables. Genes are given as human symbols even where the study used another organism, and not in the table's order.

Column: MOL2-9-555-s001.docx-1-LumB-specific_CpG_methylated_markers_3
Caption: Supplementary data  Click here for additional data file
Genes (153): ADAMTS18, ADCY4, ADHFE1, ADRB3, AKR1B1, ALDH1A3, ANKLE1, ANKRD34C, ARHGAP40, BCL2L15, BMP3, C1QL2, CAMK2N1, CD38, CDH26, CDX2, CFD, CHD5, CHST2, COG3, COL23A1, COL4A2, CPEB3, CRHBP, CXCL2, DAB1, DDIT4L, DGAT2, DHH, DIP2C, DMRTA2, ELANE, ELMO1, EMILIN2, EMX1, EN1, EOMES, EPHB3, ERCC3, FADS6, FAIM2, FAM110B, FAM171A1, FAM43B, FAM50B, FAM78B, FBN1, FBXL7, FGD6, FLRT2, FZD10, GALR2, GDF7, GGN, GPR37L1, GPRC5B, GSX2, HBM, HDAC4, HOXA7, HSP90AA1, ITGA11, KCNK2, KCNK9, KIDINS220, LAMA1, LRAT, LRRC28, LRRC3B, LZTS1, MAML3, MDGA2, MEF2D, MEOX2, MFSD2B, MINAR1, MRFAP1, MTG2, MYO1D, NADK, NAV3, NIBAN1, NID2, NLK, OAZ2, OBSL1, OSM, P2RY1, PAQR9, PARD3, PARVA, PCDHB11, PDGFRA, PDXK, POU3F2, POU4F1, PROX1, PRR16, PTGDR2, PTGS2, PTPRB, QTGAL, RALB, RASGRF2, RAX, RCSD1, RDH10, RFLNA, RFX4, RGS20, RGS7, RPL26, RYBP, SFRP1, SFRP2, SFRP5, SHC4, SHISA3, SIX6, SKOR1, SLC17A4, SLC38A8, SLC6A2, SNX32, SOS1, SOX21, SPATA16, SPSB4, SRD5A2, SRRM3, STK10, SYNDIG1L, TAF4, TBXT, TEX30, TLX3, TMEM101, TMEM132E, TOX, TPPP, TRIM67, TRIM71, TTBK1, VIM, YPEL2, ZFR2, ZIC1, ZNF267, ZNF396, ZNF589, ZNF671, ZNF703, ZSWIM3

Column: MOL2-9-555-s001.docx-2-Epi-LumB_associated_CpG_island_promoter_methylation_events_listing_only_the_top_30_significantly_associated_genes_only_CpG_island_associated
Caption: Supplementary data  Click here for additional data file
Genes (36): BICC1, CELF2, CHST2, DNM3, EOMES, FMN2, FSD1, GASK1B, GFI1, GLB1L3, IGFBP7, ITGA4, KCNA3, LHX1, MARCHF11, MFSD2B, PCDHB7, PCDHGA1, POU4F1, QRFPR, RUNX3, SHISA3, SLC30A10, SLC35G2, SMIM43, SNCA, STK33, TBX21, TM6SF1, TNS2, TTBK1, VWC2, ZNF132, ZNF257, ZNF486, ZNF671

Column: MOL2-9-555.nxml--Gene_symbol
Caption: be strongly down‐regulated upon CpG promoter methylation, i.e. L3MBTL4, ID4, IRX1, PTCH2 and RASSF10 (**Table 1**)  Epi‐LumB specific CpG methylation events (significant at the <1% FDR in both the PEBC and TCGA cohorts) were found to affect a subset of previously known tumor suppressor genes (based on the catalogue of 716 TSG's). The statistics shown describe the relation between CpG methylation and expression over Epi‐LumB‐associated TSG's in the TCGA cohort where data was available on both CpG methylation and expression (by RNA sequencing) for 731 tumors and 82 normal breast tissue samples. Statistically significant hits are shown (including a minimum threshold of R2 > 0.10 and fold change > 2)L3MBTL4ID4IRX1PTCH2RASSF10
Genes (5): ID4, IRX1, L3MBTL4, PTCH2, RASSF10
